Paper: PMC12620280 (part 1 of 2)
Gene lists read by software from the paper's tables and supplementary files (Rummagene). Names were converted to human gene symbols, whatever the organism studied; row order is not kept.

Column: 41417_2025_954_MOESM2_ESM.xlsx-ST_11-Unnamed_4
Genes (44): ACTL8, AFF2, AKAP7, ASS1, ASTN1, BRINP2, CALR, CCL26, CERCAM, CHPF, COCH, CYP2E1, CYTL1, DLL3, EBF3, ETV2, FBLN1, FGF13, FRMPD2, GABRE, GARIN5A, GPR153, HGF, IL17RE, LOC100533997, MEF2C, MPO, MST1, NAALADL1, OR4F5, P4HB, PLAAT5, PTPRG, PXDN, RASL12, RFLNA, SEC31A, SLC51B, STAB1, STAR, STK26, UROC1, ZNF700, ZNF93

Column: 41417_2025_954_MOESM2_ESM.xlsx-ST_12-Unnamed_1; 41417_2025_954_MOESM2_ESM.xlsx-ST_12-Unnamed_2
Genes (71): ACSS1, ANGPTL4, ANXA3, BACE1, BEST1, BNIP3, CD300LB, CLCN6, CNKSR3, CNPY2, DHRS3, DSG2, EGR3, ENO2, FADS1, FLT1, GATAD2B, GHRL, HIVEP3, HMGCS1, HTRA3, ICAM1, IFI6, IGFBP7, INPP4B, ISCU, ITGA2B, ITPRIPL2, KIAA1549, KLF6, LAPTM4B, LYZ, M1AP, MVD, MYO1B, NDRG1, NEDD4L, NEK6, NOG, NR4A3, OGA, OPTN, P4HA1, PAG1, PFKFB2, PLAC8, PLIN2, PPFIA4, PPP2R5B, RAB32, RGS2, RHOB, RIPOR1, RNASE2, SCD, SERPINB10, SESN2, SIRPA, SNX18, SPP1, STC2, TCAF2, TCF7L2, TDRKH, TMEM54, TNS3, TXNIP, VLDLR, WASF2, ZCCHC14, ZNF536

Column: 41417_2025_954_MOESM2_ESM.xlsx-ST_13-Unnamed_1
Genes (113): AACS, ACSS1, ACTMAP, ADGRA3, AIG1, ALPK1, ANGPTL2, ANKRD55, ANXA1, AOC1, APBA2, ART3, ATP23, ATP6V0E2, AUTS2, BLOC1S1, BNIP3, C12orf75, CCDC85C, CCT2, CD300LB, CDC42BPA, CEBPD, CECR2, CITED2, CLIP4, CLU, CNPY2, CREB3L2, DAZAP2, DHRS3, DHX32, DOCK5, EPB41L2, EPS8, ERMP1, GALNT3, GMPR, GNB1L, GPX7, H4C16, HIC1, HOXD13, ICAM1, IL1B, IL31RA, ISCU, ITGA7, KIAA1549, KIF13B, KRT8, LAMB1, LLPH, LMTK2, LRCH1, LRRC20, LYSMD2, MBOAT2, MTMR11, MYO1B, NEDD4L, NOG, NRSN2, NUDT16, OGDHL, OIP5, P4HA1, PA2G4, PACS1, PAG1, PCLAF, PDLIM1, PFKFB4, PHF5A, PLAC8, PLAGL1, PNP, POM121, PPARA, PPFIA4, PRELID2, RAN, RASGRP3, RCOR2, RIPOR1, RNASE2, RNF144A, RPL41, RSAD2, SDC1, SELPLG, SERPINB10, SH3PXD2A, SLC22A4, SNRPF, SNX18, STRA6, TCEAL8, TESPA1, THEM6, TNFAIP8, TNFRSF10D, TNFRSF4, TNR, TOMM22, UBE2N, UQCC6, ZBTB7C, ZC3H6, ZFP92, ZNF438, ZNF470, ZNF536

Column: 41417_2025_954_MOESM2_ESM.xlsx-ST_13-Unnamed_2
Genes (114): AACS, ACSS1, ACTMAP, ADGRA3, AIG1, ALPK1, ANGPTL2, ANKRD55, ANXA1, AOC1, APBA2, ART3, ATP23, ATP6V0E2, AUTS2, BLOC1S1, BNIP3, C12orf75, CCDC85C, CCT2, CD300LB, CDC42BPA, CEBPD, CECR2, CITED2, CLIP4, CLU, CNPY2, CREB3L2, DAZAP2, DHRS3, DHX32, DOCK5, EPB41L2, EPS8, ERMP1, GALNT3, GMPR, GNB1L, GPX7, H4C16, HIC1, HOXD13, ICAM1, IL1B, IL31RA, ISCU, ITGA7, KIAA1549, KIF13B, KRT8, LAMB1, LCOR, LLPH, LMTK2, LRCH1, LRRC20, LYSMD2, MBOAT2, MTMR11, MYO1B, NEDD4L, NOG, NRSN2, NUDT16, OGDHL, OIP5, P4HA1, PA2G4, PACS1, PAG1, PCLAF, PDLIM1, PFKFB4, PHF5A, PLAC8, PLAGL1, PNP, POM121, PPARA, PPFIA4, PRELID2, RAN, RASGRP3, RCOR2, RIPOR1, RNASE2, RNF144A, RPL41, RSAD2, SDC1, SELPLG, SERPINB10, SH3PXD2A, SLC22A4, SNRPF, SNX18, STRA6, TCEAL8, TESPA1, THEM6, TNFAIP8, TNFRSF10D, TNFRSF4, TNR, TOMM22, UBE2N, UQCC6, ZBTB7C, ZC3H6, ZFP92, ZNF438, ZNF470, ZNF536

Column: 41417_2025_954_MOESM2_ESM.xlsx-ST_14-Supplementary_Table_14_Overlap_of_differentially_expressed_genes_between_NB4_MALNC-KOA_NB4_MALNC-KOB
Genes (20): ACSS1, BNIP3, CD300LB, CNPY2, DHRS3, ICAM1, ISCU, KIAA1549, MYO1B, NEDD4L, NOG, P4HA1, PAG1, PLAC8, PPFIA4, RIPOR1, RNASE2, SERPINB10, SNX18, ZNF536

Column: 41417_2025_954_MOESM2_ESM.xlsx-ST_14-Unnamed_1
Genes (10): ACSS1, BNIP3, DHRS3, ICAM1, KIAA1549, MYO1B, NEDD4L, P4HA1, PPFIA4, RIPOR1

Column: 41417_2025_954_MOESM2_ESM.xlsx-ST_14-Unnamed_2
Genes (10): CD300LB, CNPY2, ISCU, NOG, PAG1, PLAC8, RNASE2, SERPINB10, SNX18, ZNF536

Column: 41417_2025_954_MOESM2_ESM.xlsx-ST_15-Unnamed_1
Genes (1598): AARS1, ABAT, ABCA13, ABCC4, ABHD17C, ABI2, ABI3, ABLIM1, ABRACL, ACAD11, ACAT2, ACCS, ACP3, ACP6, ACSS2, ACTB, ACTR2, ACVR2B, ADAM19, ADAM22, ADAM9, ADAMDEC1, ADAMTS15, ADAMTS7, ADAMTSL4, ADAP2, ADCY3, ADCY6, ADCY9, ADGRB1, ADGRE1, ADGRE2, ADGRG5, ADGRL1, ADI1, ADORA2B, ADPRH, ADRB2, ADSL, AEBP1, AFDN, AFF2, AGA, AGAP2, AGK, AGMAT, AGPAT4, AGPAT5, AHRR, AIF1, AIG1, AIPL1, AJAP1, AJM1, AJUBA, AKAP7, AKR1B1, ALDH1L2, ALDH2, ALDH3A1, ALDH5A1, ALDOA, ALDOC, ALG10, ALG6, ALOX5AP, ALS2CL, ANG, ANGPTL1, ANK2, ANKRD13B, ANKRD31, ANKRD50, ANKS6, ANLN, ANP32B, ANXA1, AOAH, APBA2, APBB1, APBB3, APOBEC3B, APOBEC3C, APOBR, APOL2, APOL3, APOLD1, ARF3, ARG1, ARHGAP27, ARHGAP30, ARHGAP32, ARHGAP5, ARHGAP9, ARHGEF10, ARHGEF3, ARL6IP1, ARL6IP5, ARLN, ARMC5, ARMC7, ARPC1B, ARPC3, ARPC4, ARPC5, ARRDC4, ARSA, ASAH1, ASCL2, ASF1B, ASIC1, ASMTL, ASNS, ASPNAT, ASRGL1, ASS1, ASXL3, ATAT1, ATF3, ATF4, ATL1, ATOH8, ATOSB, ATP10D, ATP23, ATP2B1, ATP5MC3, ATP5PF, ATP6V1A, ATP6V1B2, ATP6V1E2, ATP7B, ATP8B2, ATP9A, ATXN1, ATXN2L, AUTS2, B3GNT5, B4GALT2, BAD, BAG2, BAG3, BARX1, BATF, BATF2, BATF3, BBC3, BBS10, BCAR1, BCAT1, BCL11A, BCL2, BCL2A1, BCL3, BCL7A, BCL7C, BEND6, BIK, BIN2, BLOC1S1, BMP1, BRD3OS, BRI3BP, BRIP1, BST2, C12orf57, C12orf75, C15orf61, C16orf54, C17orf75, C1GALT1C1, C1GALT1C1L, C1orf162, C1orf21, C1orf56, C20orf204, C21orf91, C2orf69, C2orf76, C3orf38, C5AR1, C9orf72, CA2, CACNA2D4, CACNB4, CALM3, CAMK1, CAMK1D, CAMKK1, CAMP, CAND1, CAPG, CAPN2, CAPN5, CAPZB, CARD6, CARHSP1, CARMIL2, CARS1, CASP1, CASP10, CASS4, CAT, CBR1, CBX5, CCDC102A, CCDC117, CCDC126, CCDC167, CCDC186, CCDC192, CCDC25, CCDC85C, CCL2, CCL20, CCL22, CCL23, CCL24, CCL3, CCL3L3, CCL4, CCL4L2, CCNB1IP1, CCNE2, CCNT1, CCPG1, CCR1, CCR5, CD24, CD276, CD2BP2, CD300C, CD300LB, CD300LF, CD36, CD3D, CD4, CD48, CD52, CD59, CD5L, CD63, CD70, CD74, CD79A, CD86, CD99, CDC14B, CDC42, CDC42BPA, CDC50A, CDIN1, CDK2, CDK20, CDK5RAP3, CDKN1A, CDKN2C, CDX2, CEACAM1, CEACAM8, CEBPG, CELSR1, CEMIP2, CENPI, CEP68, CERS1, CETN2, CFAP119, CFAP184, CFAP263, CFL1, CFP, CGREF1, CHMP7, CHP1, CHRNE, CHST10, CHST2, CHST4, CIDEB, CIP2A, CKAP2, CKAP4, CKM, CLC, CLEC17A, CLIC3, CLIC4, CLIP1, CLIP4, CLSPN, CMPK2, CMSS1, CMTM6, CNOT12, CNOT7, CNPY4, CNTNAP1, COL17A1, COL27A1, COL8A2, COPZ1, CORO7, COTL1, COX14, COX19, COX6A1, COX6B1, CPEB3, CPEB4, CPPED1, CPS1, CR2, CRACR2A, CRACR2B, CREG1, CRELD2, CRIPT, CRISP3, CSF1, CSGALNACT1, CSNK1E, CSRP1, CSTA, CSTB, CTNNB1, CTNND1, CTSB, CTSG, CTSW, CTTN, CXCL10, CXCL16, CXCL8, CXCR4, CXCR5, CYBRD1, CYP1A1, CYP1B1, CYP26A1, CYP26B1, CYP4F3, CYP4V2, CYS1, CYSLTR1, CYTH4, CYTIP, DAAM2, DACT3, DAPK2, DAPP1, DAZAP2, DBI, DBNDD1, DCK, DCTPP1, DDHD2, DDIT3, DDIT4, DDN, DDX6, DEF8, DEFA3, DEGS1, DEMA1, DENND11, DENND2D, DGAT2, DHCR24, DHCR7, DHODH, DHPS, DHRS11, DHRS13, DIPK1B, DIPK2A, DISP1, DLGAP5, DMGDH, DMKN, DMTN, DNAJA1, DNAJB1, DNAJB4, DNAJC1, DNAJC14, DNAJC18, DNASE2, DNHD1, DOCK10, DOCK5, DOCK6, DOCK7, DOK2, DONSON, DPH5, DPY19L1, DPY19L2, DSC2, DSG2, DSP, DST, DUS3L, DUSP16, DUSP4, DUSP5, DVL1, DXO, DYNLL1, E2F5, E2F8, EAF2, EBF3, EBI3, EBP, ECPAS, EEPD1, EGR1, EGR2, EGR3, EID1, EIF1, EIF1B, EIF2B3, EIF4EBP1, EIF5A2, ELFN1, ELK3, ELL2, ELP3, EMB, EML4, ENDOD1, ENOSF1, ENTPD7, ENTR1, EOGT, EPB41L1, EPB41L2, EPHA1, EPHB4, EPHB6, EPHX1, EPRS1, EPS8, EPSTI1, ERFE, ERG28, ERICH1, ERLIN2, ERN1, ETV4, ETV5, EVA1B, EVI2A, EVI2B, EXOSC5, EXTL3, F12, F8, FAABTP, FABP6, FADS1, FADS2, FAHD1, FAHD2B, FAM111A, FAM117A, FAM13A, FAM217B, FAM219B, FAM228B, FAM50A, FAM86B1, FANCB, FBN1, FBN2, FBP1, FBXL3, FBXO16, FBXO25, FBXO31, FCER1G, FCGBP, FCHO1, FCHSD1, FCN1, FEN1, FERMT1, FFAR2, FGD6, FGFRL1, FGL2, FHIP2B, FHIT, FIBCD1, FICD, FKBP9, FLT3, FMR1, FNDC10, FNIP2, FOXF2, FOXN2, FOXN4, FOXO1, FOXP4, FRS2, FSTL5, FTCDNL1, FTL, FUCA1, FUCA2, FXYD6, FYN, G3BP2, GAB2, GALM, GALNT12, GALNT3, GAPT, GARS1, GBA1, GBE1, GCA, GCAT, GCNT1, GCSH, GDAP1L1, GDF11, GDF15, GDPGP1, GEMIN2, GEN1, GFI1B, GFOD2, GGT5, GIMAP8, GINS1, GINS3, GIPR, GLA, GLIPR1, GLRX, GLS, GLTP, GM2A, GMPR, GNA11, GNAI2, GNAL, GNG2, GNGT2, GNPNAT1, GNPTAB, GNS, GOLGA8A, GOLGA8B, GOLGA8N, GOLM1, GPAT3, GPHN, GPN3, GPNMB, GPR153, GPR183, GPR82, GPR84, GPSM1, GPSM3, GPT2, GRAMD1B, GRAP, GRB10, GRIN3A, GRK5, GRN, GRPEL2, GSAP, GSN, GTF2E2, GTF2IRD1, GTSE1, H1-0, H2AC11, H2AC13, H2AC15, H2AC16, H2AC20, H2AC21, H2AC6, H2AC7, H2AC8, H2AJ, H2BC11, H2BC12, H2BC17, H2BC21, H2BC3, H2BC6, H3-3A, H3C10, H3C12, H4C11, H4C12, H4C13, H4C16, H4C6, H4C9, HABP4, HACD4, HAX1, HCK, HCST, HDDC3, HDHD3, HECTD2, HELB, HEMK1, HERC5, HERPUD1, HES1, HEXB, HEXIM1, HIP1R, HK1, HK3, HLA-DMA, HLX, HMBOX1, HMBS, HMCN1, HMGA2, HMGB1, HMGCS1, HMGN2, HMGN3, HNMT, HOMER2, HOXA1, HOXA11, HOXA13, HOXB9, HOXC6, HOXD13, HP, HPS4, HRH1, HSBP1, HSD17B12, HSD3B7, HSP90AA1, HSP90B1, HSPA1A, HSPA1B, HSPA8, HSPA9, HSPB1, HSPE1, HSPH1, HUNK, HYAL3, HYI, IARS1, ICAM1, ICAM3, ICAM4, ICOSLG, ID2, IDI1, IDI2, IER5L, IFI27, IFI35, IFI44, IFRD1, IFRD2, IFT25, IFT43, IGF2BP2, IGFBP6, IGSF8, IKZF3, IL12RB1, IL13RA1, IL16, IL31RA, IL6R, ILDR2, IMMP2L, IMPACT, INHBB, INHBE, INKA2, INPP5A, INPP5E, INSIG1, INTS10, INTS9, IPCEF1, IPMK, IRF2BPL, IRF8, IRS1, ISL2, ITGA11, ITGA2B, ITGA5, ITGAL, ITGAM, ITGAX, ITGB7, ITM2A, ITPR1, JAML, JDP2, JHY, JMJD7-PLA2G4B, JUN, KATNAL2, KBTBD11, KBTBD4, KBTBD8, KCNAB2, KCNG1, KCNH2, KCNJ14, KCNK6, KCTD10, KCTD15, KCTD9, KDM6B, KIAA0513, KIAA1328, KIAA1549, KIAA1671, KIF11, KIF13A, KIF18A, KIF20A, KIF21A, KIF3C, KIRREL3, KIZ, KLC2, KLHL13, KLHL17, KLHL22, KLHL6, KNL1, KRABD4, KRT18, KRT8, KRT81, KRT86, KYNU, L1CAM, LAMB1, LAMP5, LAPTM4B, LAPTM5, LARP4, LARS1, LAT2, LBR, LDLRAD3, LEMD3, LENG9, LEPROT, LGALS9, LGALS9B, LGALS9C, LHX6, LIAS, LIF, LILRA1, LILRA5, LILRB2, LIMS1, LIN7A, LITAF, LLPH, LMNA, LOC102723996, LOC102724428, LOC102724560, LONP1, LONRF1, LONRF3, LPAR6, LPIN1, LPL, LPXN, LRFN4, LRP12, LRRC32, LRRC56, LRRC75A, LRRC75B, LRRC8C, LRRK2, LSM3, LSP1, LSS, LST1, LTB4R, LTK, LYPD6, LYSMD3, LYZ, MAGED1, MAGI1, MAK16, MAMDC4, MAN2A2, MANF, MAP2K6, MAP3K12, MAP3K13, MAP3K15, MAP3K5, MAPK11, MAPK12, MAPK1IP1L, MARCKSL1, MARS1, MATN4, MBNL3, MBOAT2, MBOAT7, MBTPS2, MCPH1, MCRS1, MDGA1, MDM4, MDN1, MECR, MEGF9, MESD, MESP1, METAP1D, METTL25, MFAP4, MFGE8, MFHAS1, MFSD2A, MGLL, MGMT, MICAL1, MICAL2, MICOS10, MIS18BP1, MITF, MIX23, MLEC, MLLT11, MMAB, MMP24OS, MMP25, MMP8, MNDA, MNS1, MOB1A, MPEG1, MPND, MPPED1, MPZ, MRAS, MRC2, MRNIP, MRPL28, MRPS33, MRPS6, MS4A6A, MSMO1, MSRB1, MSRB3, MSX1, MT2A, MTARC1, MTHFD1L, MTHFD2, MTSS2, MTUS1, MVD, MVK, MVP, MXD4, MYBBP1A, MYC, MYH10, MYL6, MYO18B, MYO1B, MYO7B, MYOM2, NAPRT, NAT10, NAV3, NBPF1, NBPF9, NCAM1, NCEH1, NCF2, NCKAP1L, NCKAP5L, NCOA7, NCR3LG1, NCS1, NDRG2, NDUFA1, NDUFA2, NDUFAF2, NDUFB2, NDUFB3, NDUFC1, NECTIN1, NEDD4, NEIL2, NFE2, NFE2L3, NFKB2, NFKBIA, NFKBIZ, NGFR, NHERF1, NHSL2, NIBAN1, NINJ2, NKD2, NLE1, NLN, NLRC4, NOP14, NPAS1, NPC2, NPM2, NPM3, NR4A1, NR4A3, NRARP, NREP, NRG4, NRIP1, NRM, NRN1, NRP1, NRSN2, NSDHL, NT5C3B, NT5M, NTAN1, NUCKS1, NUDT1, NUDT13, NUDT17, NUDT4, NUDT6, NUSAP1, OAF, OAS2, OAT, OCLN, ODAD2, ODC1, OGDHL, OPLAH, OPTN, ORAI3, ORMDL2, OS9, OSBPL1A, OSBPL6, OSBPL8, OSCAR, OST4, OXCT1, P2RY11, P2RY13, P2RY14, P2RY6, P3H3, PABIR1, PABPC1L, PACRGL, PACSIN3, PADI4, PAG1, PALLD, PALM, PAM, PARD3, PARP16, PARP6, PARPBP, PAX6, PAX8, PBDC1, PBK, PBX3, PCBP4, PCDHGB5, PCID2, PCK2, PCLAF, PCM1, PCNA, PCOLCE2, PCSK6, PCTP, PCYT1B, PDCD2L, PDE1B, PDE4A, PDE9A, PDGFRB, PDIA5, PDLIM1, PDZD4, PEBP1, PERP, PES1, PEX5, PFDN5, PFKFB3, PFKFB4, PFKM, PGGHG, PHACTR2, PHACTR3, PHC1, PHF11, PHGDH, PHKA1, PHKG2, PHLDA1, PHOSPHO1, PHTF1, PIAS1, PIK3CG, PIK3IP1, PIK3R3, PIK3R5, PIM3, PINX1, PIP4K2C, PIP4P2, PITPNC1, PITX1, PJA1, PKM, PKP4, PLA2G15, PLA2G4A, PLAAT4, PLAG1, PLCB1, PLD4, PLD6, PLEKHA5, PLEKHG4, PLEKHG5, PLEKHH1, PLEKHH3, PLEKHO1, PLEKHO2, PLK4, PLPP5, PLXNA1, PLXNB1, PLXNC1, PMAIP1, PNRC1, PODXL, POLD4, POLR1G, POLR2L, POLR3D, POLRMT, POR, POU3F3, PPAN, PPARG, PPM1M, PPP1R12A, PPP1R13B, PPP1R15A, PPP1R18, PPP2CB, PPP2R2A, PPP3CC, PPT2, PRAME, PRELID2, PRELID3A, PRF1, PRKAB1, PRKAR1A, PRKCB, PROK2, PROSER2, PRR13, PRR5, PRR7, PRRT4, PRSS57, PRXL2A, PSAT1, PSD3, PSMA1, PSMA2, PSMB10, PSME2, PSMG4, PSPH, PSRC1, PSTPIP2, PTGER2, PTGES3, PTK7, PTMA, PTPDC1, PTPN13, PTPN14, PTPRE, PTPRF, PTPRS, PWWP2B, PXDN, PXMP2, PXN, PXYLP1, PYCARD, PYCR1, PYM1, QSOX2, R3HCC1, RAB11FIP4, RAB21, RAB24, RAB27B, RAB35, RAB44, RAB5B, RABEP2, RABEPK, RABGAP1L, RAP1B, RAP1GAP2, RAP1GDS1, RAPGEF4, RARB, RASSF3, RASSF8, RBM47, RBM7, RC3H1, RCOR2, REEP4, RELB, RELL2, REPS2, RETN, RFC5, RFNG, RFTN1, RGL4, RGS1, RGS16, RGS2, RGS4, RHBDD1, RHOF, RHOQ, RHPN1, RIOX2, RIT1, RMDN1, RMI2, RNASE2, RNASE3, RNF11, RNF144A, RNF144B, RNF34, RP2, RPL39L, RPS26, RPS6KA2, RRM2, RRP12, RSAD1, RSAD2, RTN4R, RUFY3, S100A10, S100A4, S100A6, S100A8, S100A9, S100B, S100P, S1PR2, S1PR4, SACK1G, SAMD10, SAMHD1, SAMTOR, SARDH, SARS1, SAT1, SAT2, SAXO4, SAXO6, SC5D, SCARF2, SCART1, SCD, SCYL2, SDF2L1, SDS, SDSL, SEC31B, SEC62, SECISBP2, SEL1L3, SELENON, SELENOP, SELL, SELP, SELPLG, SEMA4B, SEMA4C, SEMA6B, SEPTIN10, SEPTIN5, SERHL2, SERPINA1, SERPINB2, SESN2, SESN3, SETD6, SGK1, SGPP1, SH2D1B, SH3BGRL3, SH3PXD2A, SH3PXD2B, SH3RF3, SH3YL1, SHMT2, SHTN1, SIDT1, SIGLEC1, SIK1, SIPA1, SIRPD, SIX4, SKA2, SLA2, SLAMF7, SLC12A2, SLC15A2, SLC16A14, SLC16A7, SLC18A1, SLC1A3, SLC1A4, SLC1A5, SLC22A15, SLC22A31, SLC24A3, SLC25A1, SLC25A15, SLC25A20, SLC25A37, SLC31A2, SLC35F2, SLC38A1, SLC39A14, SLC39A3, SLC3A2, SLC40A1, SLC43A1, SLC43A2, SLC44A2, SLC4A11, SLC4A8, SLC51A, SLC5A3, SLC61A1, SLC6A6, SLC7A1, SLC7A2, SLC7A5, SLC9A8, SLCO4C1, SLCO5A1, SLF1, SLFN12, SLPI, SMCO2, SMIM19, SMPD3, SMPDL3B, SMUG1, SNAPC1, SNRNP25, SNRPE, SNRPF, SNTB2, SNX18, SNX24, SOCS1, SORBS3, SPARC, SPATA24, SPHK1, SPN, SPOPL, SPP1, SPRING1, SPRYD4, SPTB, SPTBN2, SPTSSA, SQLE, SQOR, SRCIN1, SRD5A3, SREK1IP1, SRGAP1, SRPK3, SRSF9, ST3GAL1, ST3GAL5, STAC3, STAM, STARD8, STARD9, STAT4, STAT6, STC2, STING1, STK17A, STMN1, STMN3, STOX2, STPG1, STRA6, STRBP, STX1A, STXBP3, SULT1A1, SUN1, SVIP, SYCP2L, SYDE2, SYNE3, SYNGR3, SYT2, SYTL1, TAF15, TAF4B, TAFAZZIN, TANC1, TAOK2, TARS1, TASL, TATDN3, TBC1D16, TBC1D4, TBC1D8, TBK1, TBL1X, TBX1, TBXA2R, TCEAL1, TCEAL8, TDRD15, TEAD3, TECR, TENT5C, TERT, TESPA1, TEX15, TFAP2A, TFAP2C, TFR2, TFRC, TGFA, TGM2, TGM3, TGM5, THBS1, THEM6, TIMM44, TIMM9, TJP2, TK1, TLE1, TLE6, TLN2, TLR2, TM6SF1, TMA7, TMBIM6, TMEM121B, TMEM14A, TMEM176B, TMEM184B, TMEM198, TMEM231, TMEM263, TMEM268, TMEM273, TMEM38A, TMEM42, TMEM64, TMEM79, TMEM80, TMEM92, TMPO, TMSB10, TMSB4X, TMT1A, TMT1B, TMTC4, TNFAIP3, TNFRSF10A, TNFRSF10B, TNFRSF10D, TNFRSF4, TNFRSF8, TNFSF10, TNKS, TNNI2, TNNT1, TNRC18, TNRC6C, TNXB, TOB1, TOGARAM2, TP53I13, TPM2, TPPP3, TPST1, TRAF4, TRAFD1, TRAPPC1, TREML2, TREX1, TRIB3, TRIM16, TRIM21, TRIM62, TRIM9, TRIO, TRIP10, TRIT1, TRMT1, TRMT10C, TROAP, TSEN15, TSEN34, TSKS, TSKU, TSPAN15, TSPAN31, TSPAN4, TSPOAP1, TSPYL1, TSPYL4, TST, TTC12, TTC14, TTC23, TTC39A, TTC7B, TTK, TTLL1, TTLL11, TUBA1A, TUBA1B, TUBA1C, TUBA4A, TUBB, TUBB4B, TUBE1, TUBG2, TWF1, TWF2, TXNDC5, TXNRD1, TYROBP, TYSND1, UBAP2L, UBB, UBE2L6, UBE2N, UBE2O, UBL3, UBL5, UBXN11, UBXN8, UCHL1, UCN, UCP2, UHRF1, ULBP1, UNCX, UPB1, UQCC4, UQCR10, USP13, USP15, USP27X, USP36, USP43, UVSSA, VAMP8, VAV2, VCL, VCPIP1, VEGFA, VILL, VLDLR, VPS37A, VSIG4, VWA8, WARS1, WASF1, WASHC3, WDR18, WDR27, WDR31, WDR37, WDR74, WIPF1, WIPI1, WNT10B, WNT3, WNT5B, WRN, WSB2, WWC2, WWC3, XKR5, XPO7, XPOT, XYLB, XYLT1, YARS1, YBX3, YPEL3, YPEL5, ZBTB47, ZCCHC10, ZDBF2, ZDHHC12, ZDHHC21, ZDHHC23, ZDHHC9, ZFP3, ZFP36L1, ZFP92, ZFYVE9, ZNF10, ZNF141, ZNF185, ZNF202, ZNF267, ZNF280D, ZNF287, ZNF32, ZNF367, ZNF385A, ZNF395, ZNF397, ZNF485, ZNF496, ZNF536, ZNF558, ZNF585B, ZNF646, ZNF654, ZNF672, ZNF692, ZNF727, ZNF747, ZNF749, ZNF764, ZNF772, ZNF783, ZNF836, ZNF844, ZNF879, ZXDA
